Paper: PMC12702891
Gene lists read by software from the paper's tables and supplementary files (Rummagene). Names were converted to human gene symbols, whatever the organism studied; row order is not kept.

Column: fimmu-16-1649358.nxml-Table_6-Characteristics
Genes (9): BCL2, BMP5, GLI1, GPC5, PSMB8, PSME2, RPGRIP1L, TUBA1C, TUBA3D

Column: Table1.xlsx-Sheet1-HRGs
Genes (261): ACHE, ADAM17, ADCY1, ADCY10, ADCY2, ADCY3, ADCY4, ADCY5, ADCY6, ADCY7, ADCY8, ADCY9, ADGRG1, AKT1, AMOT, ARRB1, ARRB2, BCL2, BMAL1, BMP2, BMP4, BMP5, BMP6, BMP7, BMP8A, BMP8B, BOC, BTRC, CCND1, CCND2, CDC73, CDK5R1, CDK6, CDON, CELSR1, CNTFR, CREBBP, CRMP1, CSNK1A1, CSNK1A1L, CSNK1D, CSNK1E, CSNK1G1, CSNK1G2, CSNK1G3, CUL1, CUL3, DERL2, DHH, DISP2, DISP3, DPYSL2, DRC4, DYNC2H1, DZIP1, EFCAB7, ERLEC1, ETS2, EVC, EVC2, FBXL17, FBXW11, FOXA2, FUZ, GAS1, GLI1, GLI2, GLI3, GLI4, GNAI1, GNAI2, GNAI3, GNAO1, GNAS, GNAZ, GNB1, GNG2, GPC5, GPR161, GRK2, GRK3, GSK3B, HDAC1, HDAC2, HEY1, HEY2, HHAT, HHIP, IFT122, IFT140, IFT172, IFT52, IFT57, IFT88, IHH, INTU, IQCE, ITCH, KIF27, KIF3A, KIF7, L1CAM, LDB1, LGALS3, LRP2, LRPAP1, MAP2K1, MKS1, MOSMO, MTSS1, MYH9, NF1, NKX6-1, NOTUM, NRCAM, NRP1, NRP2, NUMB, OFD1, OPHN1, OS9, P4HB, PIAS1, PIK3CA, PIK3R1, PLG, PML, PRKACA, PRKACB, PRKACG, PRKAR1A, PRKAR1B, PRKAR2A, PRKAR2B, PRKCD, PRKX, PSMA1, PSMA2, PSMA3, PSMA4, PSMA5, PSMA6, PSMA7, PSMA8, PSMB1, PSMB10, PSMB11, PSMB2, PSMB3, PSMB4, PSMB5, PSMB6, PSMB7, PSMB8, PSMB9, PSMC1, PSMC2, PSMC3, PSMC4, PSMC5, PSMC6, PSMD1, PSMD10, PSMD11, PSMD12, PSMD13, PSMD14, PSMD2, PSMD3, PSMD4, PSMD5, PSMD6, PSMD7, PSMD8, PSMD9, PSME1, PSME2, PSME3, PSME4, PSMF1, PTCH1, PTCH2, PTHLH, RAB23, RASA1, RBBP4, RBBP7, RBX1, RPGRIP1L, RPS27A, RTN1, SAP18, SAP30, SCG2, SCUBE2, SEL1L, SEM1, SHH, SIN3A, SIN3B, SKP1, SLIT1, SMO, SMURF1, SMURF2, SPOP, SPOPL, STIL, STK36, SUFU, SYVN1, TGFB2, THY1, TLE1, TLE3, TTC21B, TUBA1A, TUBA1B, TUBA1C, TUBA3C, TUBA3D, TUBA4A, TUBB1, TUBB2A, TUBB2B, TUBB3, TUBB4A, TUBB4B, TUBB6, TULP3, UBA52, UBB, UBC, ULK3, UNC5C, VCP, VEGFA, VLDLR, WDR19, WDR35, WNT1, WNT10A, WNT10B, WNT11, WNT16, WNT2, WNT2B, WNT3, WNT3A, WNT4, WNT5A, WNT5B, WNT6, WNT7A, WNT7B, WNT8A, WNT8B, WNT9A, WNT9B, XPO1, ZIC2

Column: Table3.csv--node2
Genes (74): ALYREF, BCLAF1, CELF2, CHTOP, CPSF2, CPSF6, CSTF2, CSTF2T, CTCF, DDX3X, DDX54, DHX36, EIF3A, EIF3D, EIF3G, ELAVL1, ELAVL3, EWSR1, FIP1L1, FMR1, FUS, G3BP1, GRSF1, HDLBP, HNRNPA2B1, HNRNPC, HNRNPK, HNRNPL, IGF2BP1, IGF2BP3, ILF3, LIN28B, MOV10, MSI1, MSI2, NUDT16L1, NUDT21, NXF1, PCBP2, PRPF4, PRPF8, PTBP1, RBFOX2, RBM10, RBM15, RBM15B, RBM20, RBM4, RBM5, RBM7, RBMX, RBPMS, RNPS1, RPS3, SCAF4, SCAF8, SF3A3, SF3B4, SND1, SOX2, SRSF1, SRSF3, SRSF7, TARDBP, TIA1, U2AF1, U2AF2, UPF1, WDR4, YBX1, YTHDC1, YTHDF1, YTHDF2, YTHDF3

Column: Table4.csv--node2
Genes (124): AR, ARNT, ATF1, ATF3, BATF, BCL11A, BCL3, BCL6, BHLHE40, BMI1, BRD2, BRD4, CBFB, CDK7, CDK8, CDK9, CDX2, CEBPA, CEBPB, CLOCK, CREB1, CREBBP, CTCF, CTCFL, E2F1, E2F6, EBF1, EGLN2, EGR1, ELF1, ELK1, ELK3, EP300, ERG, ETS1, ETV1, FLI1, FOS, FOSL1, FOSL2, FOXA1, FOXA2, FOXP1, GABPA, GATA1, GATA3, GMEB2, GRHL2, GRHL3, HDAC1, HDAC2, HDAC6, HNF4A, HNF4G, IRF1, IRF2, IRF4, JUN, JUNB, JUND, KDM4A, KLF1, KLF4, KLF5, KLF9, KMT2A, MAX, MAZ, MECOM, MED12, MITF, MNT, MXI1, MYB, MYC, NFE2, NFIC, NFYA, NFYB, NIPBL, NOTCH1, NR2C2, NR2F2, NRIP1, PAX5, PGR, PHF8, POLR2A, POU2F2, PPARG, PRDM1, RAD21, RBPJ, RFX5, RNF2, RUNX1, RUNX1T1, RUNX3, SIN3A, SMC1A, SMC3, SP1, SP4, SPI1, SRF, STAG1, STAT1, STAT2, STAT5A, TBP, TCF12, TCF3, TFAP2A, TFAP2C, TFDP1, USF1, USF2, VEZF1, WDR5, YY1, ZBTB7A, ZEB1, ZNF263, ZNF384

Column: Table5.csv--gene
Genes (29): ADORA2A, BTLA, BTN2A1, BTN2A2, BTN3A1, BTNL3, BTNL9, CD160, CD200, CD244, CD27, CD28, CD40, CD40LG, CD47, CD48, CD70, CD80, CD86, CD96, CEACAM1, HHLA2, ICOS, ICOSLG, IDO1, LGALS9, SIRPA, TIGIT, TMIGD2

Column: Table6.csv--gene
Genes (19): HLA-A, HLA-B, HLA-C, HLA-DMA, HLA-DMB, HLA-DOA, HLA-DOB, HLA-DPA1, HLA-DPB1, HLA-DQA1, HLA-DQA2, HLA-DQB1, HLA-DQB2, HLA-DRA, HLA-DRB1, HLA-DRB5, HLA-E, HLA-F, HLA-G
